Paper: PMC3607609
Source: Rummagene, which extracts columns of genes from supplementary tables. Genes are given as human symbols even where the study used another organism, and not in the table's order.

Column: pone.0059293.pdf-0-Subtype
Genes (7): CACNA1B, CACNA1D, CACNA1F, CACNA1G, CACNA1H, CACNA1I, CACNA1S
